Gene lists read by software from the paper's tables and supplementary files (Rummagene). Names were converted to human gene symbols, whatever the organism studied; row order is not kept.

Genes (10): F12, F5, F10, F9, F8, F7, ATP5PF, F3, F11, F2
Column: entropy-24-00973.nxml--Function
Caption: performance of the two algorithms is the same. The result analysis is shown in **Table 4**  Wilcoxon signed rank sum test resultsF1F2F3F4F5F6F7F8F9F10F11F12+/=/−

Paper: PMC9317883
